Paper: PMC10871447
Source: Rummagene, which extracts columns of genes from supplementary tables. Genes are given as human symbols even where the study used another organism, and not in the table's order.

Column: media-1.pdf-4-Unnamed_0
Genes (55): ADA2 AP3B1 BANK1 BTNL3 C5 CASP3 CD27 CD81 CFB CHD7 CR2 CXCR4 DHX9 ELF1 F12 FCGR1A FOXP3 GIMAP5 H2AX IBTK IL12RB2 IL2 IL22 IRF2BP2 ITCH KMT2D LCP2 LRCH4 MAN2B2 MEFV MS4A1 N4BP1 NFKB2 NOD1 PARP12 PIK3CG PMM2 POLR3F PRM3 RAC2 RELB RNASEH2A SAMD9 SH3BP2 SOS1 STAT4 SYK TCN2 TINF2 TLR10 TNFRSF13C TRAF4 TYK2 VPS45 ZNF646

Column: media-1.pdf-4-Unnamed_1
Genes (53): ADAM17 AP3D1 BCL6 BTNL8 C6 CASP8 CD28 CD86 CFD CIB1 CREBBP CYBA DHX16 ELF4 FAAP24 FCGR2A FPR1 GIMAP6 HAX1 ICOS IL15RA IL23A IL2RA IRF3 ITGAM KRAS MANBA MSH6 NBAS NFKBIA NOD2 PCCA PIK3R1 PMS2 POMP PRPS1 PSTPIP1 RAD50 RET RNASEH2B SAMD9L SKI SMAD3 SP110 STAT5A TAP1 TIRAP TMC6 TNFSF11 TRAF5 ULK1 WAS ZNF668

Column: media-1.pdf-4-Unnamed_2
Genes (55): ADAR APOL1 BCL10 C1QA C7 CASP10 CD101 CD40 CFH CIITA CSF2RA CYBB DHX58 EPCAM FADD FCGR2B FPR2 GIMAP8 ICOSLG IGLL1 IL17A IL2RG IL31RA IRF4 ITGAV LACC1 LRRC8A MAP3K14 MSN NBN NFKBID NOP10 PCCB PIK3R2 PNP POU2AF1 PSEN1 PTEN RAG1 RFX5 RNASEH2C SAMHD1 SKIC2 SMAD4 SPI1 STAT5B TAP2 TERT TLR1 TMC8 TNFSF12 TRAF6 UNC13D WDR1 ZPBP2

Column: media-1.pdf-4-Unnamed_3
Genes (54): ADGRL2 BCL11B C1QB C8A CCBE1 CD247 CD40LG CFHR1 CLCN7 CSF2RB DCLRE1B DKC1 EPG5 FCGR3A FPR3 GINS1 HELLS IFIH1 IKBKB IL17F IL36RN IL6R IRF5 ITGB2 LAMTOR2 LYN MAPK12 MRTFA MST1 NCF1 NHEJ1 NRAS OTULIN PDCD1 PIK3R3 POLA1 POU5F1 PSENEN PTK2B RAG2 RFXANK RNF31 SART3 SMARCAL1 SPINK5 STAT6 STING1 TAPBP TFRC TLR2 TNFSF13 TRAF7 UNC93B1 WIPF1

Column: media-1.pdf-4-Unnamed_4
Genes (55): AGA ARMC5 BLK C1QC C8B CD1C CD274 CD46 CFHR2 CLEC4D CSF3 DCLRE1C DNAJC21 ERBB2 FAM156A FCGR3B G6PC1 GJC2 HMOX1 IFNAR1 IKBKG IL17RA IL6ST INO80 IRF6 ITK LAT LYST MASP1 MLPH MTHFD1 NCF2 NHP2 NRM PDK1 PIK3R4 POLE PPP1R1B PSMA3 PTPN7 RANBP2 RFXAP RNF168 SBDS SLC29A3 SMARCD2 SPPL2A STIM1 TGFB2 TLR3 TNFAIP3 TOM1 TREX1 UNC119 WIPF2

Column: media-1.pdf-4-Unnamed_5
Genes (52): AICDA ARPC1B BLM C1R C8G CD300C CD55 CFHR3 CLEC7A CSF3R DDR1 DNASE1L3 ERBIN FAS FCGRT G6PC3 GNAI2 HPS1 IFNAR2 IKZF1 IL17RC IL7R INPP5D IRF7 JAGN1 LCK LYZ MASP2 MOGS MTOR NCF4 NKX2-5 PEPD PIK3R5 POLE2 PRF1 PSMB4 PTPN11 RASGRP1 RHOH SBNO2 SLC35A1 SPRED2 STK4 TBK1 TGFB3 TLR4 TNFRSF1A TPP2 TREX2 UNG WRAP53
